Paper: PMC6303916
Source: Rummagene, which extracts columns of genes from supplementary tables. Genes are given as human symbols even where the study used another organism, and not in the table's order.

Column: 13000_2018_Article_774.nxml--Gene
Caption: of cancer related deaths among Iranians with age-adjusted rates of 8.2 and 7.0 per **1**  All of the involved markers in CRC susceptibility among the Iranian patientsGSTGSTT1SOD1UBE2Q1UBE2Q2TGFB1SMAD7AXIN2APC, AXIN2, DKK3, SFRP2, 4, 5, WIF1, and WNT5aSFRP2IL-17AIL-16IL-17FNOD2CD86IL-10COX2, iNOSCTLA4CD166ADIPOQ, ADIPOR1EGFRHER2STYK1/NOKAKAP4KRASP53CASPASE3VDRIRS1miR-200c, BMI1miR-205miR-21miR-194miR-135b, 20a, 31, 21MMRhMLH1MGMTHDAC3H3.3BtRNALeu(CUN)MTHFRMDR1SALL4DPPA2, HIWILGR5, DCLK1FIBRONECTINNEBLSEPT9CEA, TEM8
Genes (31): AKAP4, ALCAM, AXIN2, CD86, CTLA4, EGFR, ERBB2, GSTT1, H3-3B, HDAC3, IL10, IL17A, IL17F, IRS1, KRAS, MGMT, MLH1, MRC1, MTHFR, NEBL, NOD2, SALL4, SEPTIN9, SFRP2, SMAD7, SOD1, TGFB1, TP53, UBE2Q1, UBE2Q2, VDR
